Paper: PMC2840570
Source: Rummagene, which extracts columns of genes from supplementary tables. Genes are given as human symbols even where the study used another organism, and not in the table's order.

Column: ijgm-2-243.nxml--Gene
Caption: expression was elevated in human colorectal cancer tissues by rank order of mRNA expression (**Table 2**)  The list of 97 genes elevated in human colorectal tumor tissuesCOL1A1SPP1CCL20UBDTGFBIIFITM1MMP12CEACAM6RPS21PFDN4TIMP1NEK6MMP1S100A11IFNAR1CPSF4TMEPAIRPL31CPNE3UBE2CNQO1MYCLCN2PRKAA1GNGT2PSMA7SLC3A2C10ORF137CKS2RPS6RPL39COL10A1MLLT1GABRDCOL1A2DKFZP564O0463RIPK2FOXM1PIGLNINATP2B1MIFPCYOX1ARF4MEOX2HTR2BHRASLS3GYPAGDF15NPHS2FIBL-6AKAP8LSLC12A2CDK10UFM1TBX19DPEP1NNMTRPS20ZNF84HIG2SNAI2SLAMF7RANSNAI1MRASARHGEF4MDKBRAFFBXO11AATFFIGNMMP9VEGFAFBXW5LTATRAP1LGALS1RRASMMP10FBXW11SATRPN2RAB4BFETUBELF4SHAX3ECT2HES6DDEF1RHEBCTNND1DNMT3BASPMPCDHA10VEGFCRASGRF1
Genes (94): AATF, AKAP8L, ARF4, ARHGEF4, ASAP1, ASPM, ATP2B1, BRAF, CCL20, CDK10, CEACAM6, CKS2, COL10A1, COL1A1, COL1A2, CPNE3, CPSF4, CTNND1, DNMT3B, DPEP1, ECT2, ELF4, FBXO11, FBXW11, FBXW5, FETUB, FIGN, FOXM1, GABRD, GDF15, GNGT2, GYPA, HES6, HILPDA, HMCN1, HTR2B, IFITM1, IFNAR1, LCN2, LGALS1, LTA, MDK, MEOX2, MIF, MLLT1, MMP1, MMP10, MMP12, MMP9, MRAS, MYC, NEK6, NIN, NNMT, NPHS2, NQO1, PCDHA10, PCYOX1, PFDN4, PIGL, PLAAT3, PMEPA1, PRKAA1, PSMA7, RAB4B, RAN, RASGRF1, RHEB, RIPK2, RPL31, RPL39, RPN2, RPS20, RPS21, RPS6, RRAS, S100A11, SAT1, SLAMF7, SLC12A2, SLC3A2, SNAI1, SNAI2, SPP1, TBX19, TGFBI, TIMP1, TRAP1, UBD, UBE2C, UFM1, VEGFA, VEGFC, ZNF84
